Paper: PMC10968715
Source: Rummagene, which extracts columns of genes from supplementary tables. Genes are given as human symbols even where the study used another organism, and not in the table's order.

Column: aging-16-205611-s001.xlsx-Sheet1-Supplementary_Table_1_The_gene_list_of_ERRGs_related_genes_signature
Genes (210): ALG1 AMFR APP ARL6IP1 ASPH ATF4 ATF6 ATF6B ATL1 ATL2 ATL3 ATP13A1 ATP2A1 ATP2A2 ATP2A3 BAG6 BAX BCAP31 BCL2 BNIP1 BSCL2 CALR CANX CASP3 CASP4 CASQ1 CCDC47 CFTR CHERP CISD2 CKAP4 CNIH4 COPB1 CREB3 CREB3L1 DDIT3 DDOST DDRGK1 DERL1 DERL2 DERL3 DNAJB11 DNAJB9 DNAJC10 DNAJC3 EDEM1 EDEM2 EDEM3 EIF2AK3 EIF2S1 EMC10 EPM2A ERAP1 ERAP2 ERGIC1 ERGIC2 ERGIC3 ERLEC1 ERLIN1 ERLIN2 ERMP1 ERN1 ERN2 ERO1A ERO1B ERP27 ERP29 ERP44 ESYT1 ESYT2 ESYT3 FKBP14 FOXRED2 GBF1 GET1 GET3 GET4 H6PD HERPUD1 HERPUD2 HMGCR HSP90B1 HSPA5 HYOU1 INSIG1 INSIG2 ITPR1 JSRP1 KDELR1 KDELR2 KDELR3 LMAN1 LMAN2 LMAN2L LNPK MAN1B1 MANF MIA2 MIA3 NFE2L1 NHLRC1 ORAI1 OS9 OSBPL8 P4HB P4HTM PDCD6 PDIA2 PDIA3 PDIA4 PDIA6 PDZD8 PLN PPIB PPP1R15A PREB PRKN PSEN1 PSEN2 PTPN1 RAB1A RAB1B RCN2 REEP5 RER1 RNF139 RNF185 RPN1 RPN2 RRBP1 RSAD2 RTN1 RTN3 RTN4 RYR1 RYR2 SAR1A SAR1B SARAF SCAP SEC13 SEC16A SEC16B SEC22B SEC23A SEC24A SEC24B SEC24C SEC24D SEC31A SEC61A1 SEC61B SEC61G SEC62 SEC63 SEL1L SELENOS SERP1 SERP2 SIGMAR1 SIL1 SLC35B1 SLC37A4 SLN SREBF1 SREBF2 SRP54 STARD3 STIM1 STIM2 STING1 STX17 STX18 STX5 SURF4 SYVN1 TAP1 TAP2 TAPBP TEX264 TFG TMBIM6 TMCC1 TMED10 TMED2 TMED3 TMED4 TMED7 TMED9 TMEM33 TP53 TRAM1 TRIP11 TXNDC12 TXNDC5 UBC UBE2J1 UBE2J2 UBL4A UFL1 UGGT1 UGGT2 VAPA VAPB VCP WFS1 XBP1 YIF1A YIPF5 ZDHHC6
